Paper: PMC4756807 (part 2 of 2)
Source: Rummagene, which extracts columns of genes from supplementary tables. Genes are given as human symbols even where the study used another organism, and not in the table's order.

Column: supp_gkv1013_nar-01408-met-n-2015-File014.xlsx-Group_IV_NonPolyA_inter-Unnamed_3
Caption: SUPPLEMENTARY DATA
Genes (277): RDH11, NLGN1, FEZ2, TMEM138, DCUN1D2, PPM1D, CCDC88A, ELF1, INCENP, ANKRD11, LRIG1, SLC38A10, NPAT, ASPH, AQR, DDX1, EXOSC9, TRIQK, SOAT1, PHF20, STRN3, SND1, PTPN9, MTMR2, FNBP4, SLC35D4, TIAM2, DSG1, KIF13A, HOXD3, DST, ABI2, CPSF6, XRN2, KMT2C, GIMAP1, PTPRZ1, NFX1, SYT14, TBC1D22A, MYH9, TXNDC5, TOPBP1, IARS1, EXPH5, MCPH1, PRMT2, PLPBP, TFB1M, ARRDC3, WWOX, MRPS5, DHX35, P4HTM, SLC71A1, CHD2, USP24, PLEKHA2, ZKSCAN1, TAF11, GTF2H3, SRRM1, KIAA1958, GDI2, RPS6KB1, GOLGA7, CCDC138, HDIP1, MBP, ZNF594, EFCAB6, PRR14L, LMBR1, TULP4, DARS1, PCNX1, TRIM44, IFT140, VPS13D, SPOCK1, CADPS, SETD3, RPS5, FYN, SUN1, STT3B, SERPINE1, RPL39L, MAML3, CLIC4, TREX1, TGFBR3, SECISBP2, CLYBL, SUMF1, RAD51B, LYAR, KYNU, MCM9, VPS13B, PLD5, IQCJ-SCHIP1, COX16, PTPRF, VPS39, ANKS1A, DPY19L1, NUP214, SIRAL2, UNC5C, XRCC5, RPL27A, RAB8B, AASS, CRIM1, AP1S3, THOC5, HEXB, ANO7, EIF3C, KCNIP2, PIGX, FXYD3, ALDH1A2, THRAP3, DPY30, TXNL1, ZC3HAV1L, BMP6, ZP3, SENP2, ANAPC7, RPL15, TRIM37, NUCKS1, ADAMTSL3, RCC1, OTUD7A, APPL1, CSNK2A1, PUM2, CLASP1, LRRTM4, BSDC1, TYMS, HMGCR, LMO7, ANKRA2, RIPK2, STAG2, CEP55, MYO10, PANX2, ACBD6, ACSL4, TLK2, SIPA1L1, WSB1, PELI1, DPY19L4, FAIM, EFEMP1, FAAH2, NCOA2, BRWD1, DUSP16, NFXL1, ZNF226, BCR, MBTPS1, EIF3M, TPM1, CIRBP, ANXA2, SASS6, SPG11, PARD6G, TASOR2, IMMP2L, ETFA, TEAD1, IP6K2, ARB2A, PLEKHG1, GNL3, PDE5A, WAC, CNNM2, DCAF16, AKR1C1, POLD1, USP33, PCP4, ATM, TRPC4AP, KCNMA1, PALLD, HMCES, PROSER1, TUBA1C, MED18, GJC1, SSR3, ZMIZ1, EXOC6, VCAN, FANCC, PARP6, TTC19, TTC33, MRPL42, DDX56, ATRN, SMCHD1, SFXN1, BPGM, UBE4B, ZFYVE27, PRDX1, NSD1, NSD3, JARID2, ITFG2, USP31, PHC3, CEP89, TRIM38, COPS2, BCL7A, BCL11B, SOS1, CENPM, PFKP, L2HGDH, ZRANB1, GLI1, PDE3A, CYFIP1, TRMT13, F11R, RPL5, MBD5, METTL3, NALF1, BTBD8, AFDN, RBM25, FAM193A, CCT3, TERF2IP, FBXO7, MLLT10, RCN2, TEX10, KSR1, SLC35E1, BIRC6, SPRY4, GMPR, RBM4B, TPGS2, YPEL2, MEIOB, SSUH2, CSTF3, CYP27B1, MATR3, UBQLN1, ADCY3, IGSF1, CYCS, PUM1, ZFYVE28, GSTT1, USP15, CHDH, RHOQ

Column: supp_gkv1013_nar-01408-met-n-2015-File014.xlsx-Group_IV_NonPolyA_inter-Unnamed_7
Caption: SUPPLEMENTARY DATA
Genes (358): ZNF18, ARID1B, FBXO33, PHF20, BUB1B, ZBTB49, SH3PXD2A, SLC7A11, COA4, ZBTB18, ABCA1, MYPN, RHOF, WWTR1, CTNNA1, HMG20A, OSBPL8, METTL1, KPNA4, SF3B3, TBC1D5, USP3, AFG2A, SNUPN, SLC25A26, ARMH3, HERC1, DBN1, TGFB1, PAWR, PCMT1, DMXL2, CSTF3, ZSWIM6, EIF4EBP2, GANAB, HELLS, DBT, NSUN6, EXOC4, PPP3CA, CDK5RAP1, DLG1, AKT3, ROCK1, GRID2, XKR3, ING1, ACSL3, FAH, BTBD8, KLHL42, HECTD1, UBE3C, CD46, STX16, NSD3, ZNF462, CPSF6, BCR, DDIAS, GNAS, UBAP2, HIBADH, RBFOX2, STAG2, FBH1, BANP, QSER1, ETF1, GNPAT, USP12, KANSL1L, SNX27, HIBCH, STX6, CLUH, WNK1, TOP3B, FARS2, FCHO2, MLH3, SH3GL3, SEC62, ANO6, MTMR9, HACE1, FCHSD2, INTS8, TMEM138, SIPA1L1, DNAJC11, DUSP14, AKR1E2, SBF2, CEP192, PSMG3, C3orf38, ASCC3, SLC25A37, PTPRG, ARHGEF6, SYNJ2, RNF4, DSC2, ARL8B, AZI2, ZRANB2, TARS1, AIG1, PRKAA1, WDR7, CLIP1, C5orf15, PRELID3A, MIB1, PITPNM3, TIPARP, ITGA6, AHCY, RRH, HDLBP, CLASP1, FBXO22, IGSF5, MALRD1, PDCD11, PTBP3, CERS5, PRPF40A, GFPT1, NR6A1, FADD, NBAS, YWHAH, ELMO1, PHIP, TBCEL, PPP4R3B, RSRP1, RIMKLB, PAFAH1B2, YAP1, KLF8, TBK1, KANK1, C14orf93, PDIA4, MGA, PPARGC1A, EIF3CL, CCNI, MICU3, ACOT8, THBS1, PJA2, SCG5, IDI1, EIF3H, SLC16A1, OXTR, ATXN7L1, DENND1A, ARPC4, CD164, EEF1D, NRDC, ANGPT1, SCFD1, METAP2, LASP1, NDUFS1, CCNC, ARSG, PKM, ORC6, LARP4B, TGFBR2, GOLPH3, USP34, SRSF6, IMPDH2, ZNF474, NSD2, PRIM2, FAF2, SETX, TMEM14C, DR1, SREBF2, CNOT1, PIGQ, USP4, IGF2BP2, ATP11C, EXOC2, AOPEP, SKA2, CELF6, ANK3, MBD5, CYFIP2, PRKCB, PRKCH, PPM1L, ST6GALNAC6, HEATR1, FGFR1, ARRB1, CCNY, POMZP3, ZHX1, SVBP, AKT1S1, PPP4R4, SEPSECS, RNF13, ABCC1, SETD3, SAV1, SEC11C, HNRNPU, ZNF236, METTL14, RASSF8, PAIP1, PSMA7, MRPS6, CEP57, ABCB7, HGSNAT, RBM4B, PSMB4, MSRA, UBE2I, ASAP1, KHDC4, CUL4A, PCNX1, CMSS1, RHOA, CREB3L2, ZNF613, CMC2, CANX, CRIM1, ZNF514, NUP153, CDKAL1, COPA, TOR1AIP2, VPS72, USP14, ARB2A, SH2B1, RABEP1, TPD52, GNB1, AMFR, SMOC1, DNAJC24, ARHGAP11B, AASDHPPT, VMP1, CLTA, DDB2, PFKFB2, ZNF778, ATXN2, FAM120A, CDK12, TJP1, AGL, ACBD6, IPPK, DOCK4, TRAF2, BCL2L12, UTP4, SLC9D1, CAPZB, GJC1, NPL, ZNF518B, SMAD5, NRIP1, HERC2, DDX60L, TRAM1, PIP4K2B, LRMDA, CKAP5, VPS35, HYCC1, XRN1, AASS, TSNARE1, WDR91, RNF10, EPB41L5, TRIM24, KHDRBS2, TTC17, PEPD, MED16, MCPH1, KIAA1958, RGS3, ABL1, PHC1, DENND5A, CRPPA, CSTF2, FAM53C, CSTPP1, BLM, CORO1C, DHRS3, CD2AP, SLC44A1, DROSHA, KCTD10, PABPC4, SLC20A1, ELP5, TCF4, MCM3AP, IVNS1ABP, GALK2, DYRK2, KCTD20, SNRNP48, DENND2B, BRWD1, AEBP2, BPTF, SPIRE2, RABGAP1L, WDFY3, NHSL1, CHCHD5, CDC42BPA, SPTBN2, PICALM, ATG3, FN1, HSDL2, CSDE1, ANKRD17, SCAF8, CCNL2, PSMA3, GAPVD1, VRK2, CCT3, CCDC14, SENP7, CAPZA1

Column: supp_gkv1013_nar-01408-met-n-2015-File008.xls-intragenic_event_nonpolyA_K562-Unnamed_4
Caption: SUPPLEMENTARY DATA
Genes (425): DDX46, ATG4B, NUP210, TBCD, EMSY, ZFR, ASAP1, NRIP1, UQCC1, ME2, TRIM24, ADAM10, FBXL4, RTCA, SNTB2, ATM, SLC35F5, PRMT3, MARCHF7, CA8, TLE4, SCMH1, GATAD2A, TJP1, SNX16, PDHX, IARS1, ADD3, BRD8, PDE11A, UBE3C, CTBP1, ANKRD28, SUGT1, TBC1D1, MSH3, GALNT10, PUM1, FSIP1, SEC31A, SMCHD1, LRPPRC, PLEKHH2, HERPUD2, PHC3, LMTK2, STRBP, INTS10, ANKRD12, PHTF1, PITPNB, ADGRB3, ZNF148, UBP1, ERC1, PDK1, PCNT, TFB1M, PNPLA7, PARL, LRBA, MICU1, TTC13, SEC24B, ERI3, HLTF, DENND1B, ZNF236, AGO3, MTHFD2L, ATF2, KDM6A, PICALM, LMNB1, MKLN1, UGP2, ABCC1, CDC42BPA, SCAF8, ZNF521, MIGA1, PRKCA, GRB10, SHOC2, ANO10, TM9SF3, NEDD1, TRPC4AP, KNTC1, TSPAN14, CNOT10, ATP2B4, PODXL2, LARS2, SAMD4A, KIF18A, PIGN, ASPH, SRBD1, USP47, EXOC2, UBAP1, LARP4B, ZNF638, PAPSS1, TMEM135, TRAPPC9, SYNRG, ATR, RANBP9, TRIM37, CLK3, UBE4B, DHDDS, SCAI, LTBP1, JMJD1C, RILPL1, ASCC3, ANKIB1, NBAS, MYO16, DCAF6, LRRFIP2, VMP1, TBC1D31, MCM8, SRSF11, DHTKD1, PCCA, NRDC, SLC20A1, DCTN1, USP7, PARD3, BCR, ZRANB3, VPS13B, FANCL, XXYLT1, VWA8, EZR, ATP9B, DLG1, IL10RB, APC, CAMSAP1, ILRUN, WDR41, AHI1, CLOCK, CEP72, LCOR, COP1, CDC14A, TMBIM4, BICRAL, VPS8, B4GALT6, RABGAP1, ATRN, RTF1, EIF4G3, REV1, GLB1, INTS2, HECTD1, SND1, ZBTB38, CNOT1, ADNP, FRRS1, CIZ1, SLC12A2, ZDHHC7, XPO7, MAGI3, SF3B3, VPS13D, HOOK3, BRIP1, S100PBP, RBM33, PDS5B, USP48, TRAFD1, TUBGCP3, PHKB, CD2AP, PTTG1IP, NDFIP2, TXNDC16, WASHC3, NDUFA10, PRKCB, TXNRD1, CCDC14, FBXL5, SNX13, HERC1, TXNDC11, FAM135A, TASP1, AGGF1, CEP83, PRELID2, MIB1, USP45, DIAPH3, NEK7, LARP4, PPP3CB, YES1, SP3, FERRY3, DEPDC5, MAST2, MDN1, LEMD3, CLASP2, ZFAND3, EPB41, THADA, PPP4R3A, FAM13A, PPM1D, TOP6BL, RNF111, CRPPA, CLEC16A, BLMH, BLTP2, MTBP, PEX5, PRKAR1B, DMTF1, FAM13B, TENT2, CCDC88A, ACSL4, MED23, SEMA3D, MTMR14, CABIN1, RPA1, NAPB, WDR37, EYA3, URI1, RHOBTB3, SSH2, DNAJC16, PARN, TMEM209, MYB, HP1BP3, RAB11FIP3, TKFC, NCOA1, SOS1, DCUN1D1, ZNF451, CCDC138, NIN, FOXN2, CKAP5, GNPTAB, PUS7, CEP192, POLA1, CENPA, CUL1, JARID2, KANSL3, PGD, SORT1, VIRMA, RPS6KC1, MAP4K3, ABCC4, BRCA1, EXOC6, STXBP5, CEP128, ZFYVE16, DOCK2, MED13, SNX9, AP2B1, BRWD1, COPG1, COG7, NRF1, WRN, WDR4, KPNA5, CPQ, CPED1, ZMYM2, HADHB, RAB31, ZDHHC3, ALMS1, CHD2, IGF2R, MTMR3, COG2, TGFBR3, NSUN2, COL6A5, ARID1B, KDM4B, MACF1, AGAP1, WDR27, ZCCHC7, SUCO, ZC3H12C, SETDB1, FDFT1, XPO5, INVS, XYLB, USP32, AFDN, PUM2, ELAPOR2, LASP1, CREB1, RPS6KA5, CLIP1, DENND4C, PDCD6IP, SPAST, HERC4, MAPK1, PHF20, PTK2, USP34, PDE7A, RNF217, RERE, PPHLN1, ANKRD26, CDIN1, NUP35, DNAJC17, BRD4, SAMSN1, CEP120, HERC2, STAU1, FRYL, BIRC6, CDK5RAP2, SEPSECS, TRAPPC8, PPP6R3, ADGRV1, MAP2K5, ELP3, WDPCP, SDCCAG8, DROSHA, ERCC6L2, ESCO2, TULP4, QTMAN, EHMT1, TOGARAM1, TMEM181, MAP3K5, ARID2, SCAMP1, SETD2, DYNC2I1, B3GALNT2, GTF2E2, DMC1, TNRC6A, GDAP2, RNF121, TMEM245, MGA, MTR, TRPS1, NHLRC2, N4BP2, SNAP29, RCL1, ITFG1, FNIP1, IREB2, USP25, TP53BP1, ST7, MTCL2, SLC9D1, CCDC77, B3GLCT, NUP214, IFT56, SLMAP, CTBP2, SPAG9, EXOC4, VPS13A, KRIT1, HMBOX1, SFMBT2, CUL2, HDDC2, POLH, UIMC1, USP22, NIPBL, ST7L, DECR1, ZMYM4, CCSER2, MRRF, USP24, AATF, SNX27, ADAM17

Column: supp_gkv1013_nar-01408-met-n-2015-File008.xls-intragenic_event_nonpolyA_K562-Unnamed_8
Caption: SUPPLEMENTARY DATA
Genes (429): SNX27, BLMH, NDFIP2, TLE4, MTR, FSIP1, PUM1, SSH2, OMA1, NEDD1, EXOC4, ASCC3, CLK3, UBE3C, SEC24B, TRIM24, PICALM, TNRC6A, RPS6KC1, SORT1, PDK1, TULP4, MAPK1, PARN, MCM8, DNAJC16, ELAPOR2, MICU1, TP53BP1, SNX16, DNAJC17, NUP35, PHACTR2, PDCD6IP, PEX5, HDDC2, PRELID2, PCCA, RNF111, XXYLT1, PPP3CB, WRN, KDM4B, BCR, APC, CD2AP, ERCC6L2, CPED1, DMTF1, LRPPRC, ZDHHC3, PPP4R3A, ZBTB38, AFDN, LARS2, PLEKHH2, GATAD2A, BLTP2, PITPNB, SNX13, PHKB, KNTC1, RHOBTB3, PODXL2, RPA1, HOOK3, TUBGCP3, CKAP5, YES1, INVS, DCAF6, WDR4, PDS5B, USP25, QTMAN, STRBP, CLIP1, CDIN1, BIVM, ANKRD28, COG7, SMCHD1, XPO7, INTS2, CHD2, ZFAND3, FAM13A, TTC13, BRD8, FAM135A, HECTD1, PDE7A, TRIM37, TSPAN14, ZFR, RERE, SLC35F5, BRCA1, TFB1M, WDR41, SETDB1, DEPDC5, MAP2K5, CLOCK, ATP9B, REV1, CPQ, SEC31A, GDAP2, CLASP2, ADD3, TOP6BL, FRRS1, FANCL, SYNRG, PCNT, JMJD1C, CRPPA, ZCCHC7, SP3, LEMD3, WDPCP, COP1, MARCHF7, ZNF521, MTMR14, EZR, ST7L, ZFYVE16, USP48, ERI3, ZMYM4, LRBA, MGA, BRIP1, CCDC138, FBXL4, FERRY3, DENND4C, B3GALNT2, KANSL3, MTMR3, FOXN2, UBP1, SLC20A1, BRD4, CEP128, VPS8, TM9SF3, NCOA1, DCUN1D1, PPP6R3, NSUN2, LMTK2, PUS7, PAPSS1, RILPL1, RNF217, ASPH, PTTG1IP, SEPSECS, ESCO2, MAP4K3, INTS10, TRAPPC8, SOS1, SUGT1, HERC1, CA8, ABCC1, B4GALT6, LTBP1, ACSL4, PTK2, SPAG9, MTBP, MSH3, RTF1, SPAST, ATF2, ST7, ANO10, NUP210, LMNB1, HERC4, VMP1, POLH, S100PBP, MYO16, MYB, PDE11A, RBM33, CTBP1, ZC3H12C, SLC9D1, DENND1B, AGO3, USP47, SFMBT2, KIF18A, TXNDC16, GALNT10, AGAP1, SDCCAG8, ATR, ABCC4, ATG4B, VWA8, PGD, MAP3K5, DLG1, PRKAR1B, CIZ1, DECR1, PCBD2, HERPUD2, MTCL2, THADA, CDC42BPA, ARID2, AATF, RAB11FIP3, UGP2, NAPB, SCAMP1, EXOC2, TKFC, LARP4, ZNF236, CCDC77, DOCK2, GLB1, ZRANB3, URI1, DHDDS, ANKRD26, HLTF, TRPS1, MKLN1, CUL1, ATRN, SF3B3, VIRMA, TMEM181, PPM1J, NIN, EIF4G3, IFT56, BRWD1, DMC1, KRIT1, WASHC3, FNIP1, FRYL, SCAI, FAM13B, GTF2E2, RNF121, TXNRD1, HP1BP3, WDR37, GRB10, EXOC6, STXBP5, LASP1, CABIN1, USP22, CEP120, XYLB, SAMSN1, PRKCB, NRIP1, MIGA1, KDM6A, DDX46, ZNF148, SCMH1, USP34, B3GLCT, CEP192, PHTF1, BICRAL, SNX9, TBC1D1, UQCC1, ELP3, MAGI3, TBC1D31, TJP1, PHC3, TMEM209, CUL2, CNOT10, TRAFD1, XPO5, NIPBL, USP24, ADGRV1, CLEC16A, TMEM245, ME2, WDR27, ADAM10, MED13, MTHFD2L, KPNA5, SRSF11, LRRFIP2, CENPA, MAST2, LARP4B, POLA1, VPS13A, PARL, NRF1, CNOT1, SLMAP, CCDC88A, MDN1, IGF2R, DROSHA, SNTB2, MED23, SNAP29, COG2, PPHLN1, JARID2, ZDHHC7, ITFG1, DIAPH3, PIGN, ATP2B4, ADGRB3, VPS13D, HADHB, RAB31, TMEM135, CREB1, COL6A5, DCTN1, COPG1, ERC1, TBCD, PRMT3, PHF20, NRDC, AGGF1, CTBP2, ZNF638, MIB1, FBXL5, IARS1, AP2B1, PUM2, AHI1, ASAP1, ARID1B, MACF1, ZNF451, TOGARAM1, SETD2, ATM, CCDC14, NBAS, NUP214, GNPTAB, N4BP2, VPS13B, SND1, SCAF8, TGFBR3, PPM1D, RPS6KA5, SUCO, RTCA, RABGAP1, ADAM17, DHTKD1, SLC12A2, TXNDC11, EPB41, EYA3, NHLRC2, CDK5RAP2, FDFT1, ADNP, CCSER2, STAU1, ALMS1, MRRF, NEK7, CEP72, LCOR, TRPC4AP, PRKCA, PNPLA7, PARD3, SRBD1, UBAP1, HERC2, UBE4B, ILRUN, USP45, USP32, ANKHD1, ZMYM2, HMBOX1, TMBIM4, SAMD4A, PDHX, TASP1, RANBP9, ANKIB1, CDC14A, IREB2, UIMC1, SHOC2, TRAPPC9, DYNC2I1, RCL1, BIRC6, USP7, CAMSAP1, CEP83, EHMT1, TENT2, NDUFA10, EMSY, SEMA3D

Column: supp_gkv1013_nar-01408-met-n-2015-File002.docx-0-Donor_site_2
Caption: SUPPLEMENTARY DATA
Genes (21): RERE, YJU2, SND1, DNA2, UGP2, MAT2B, TLK2, SDK1, EML6, SP3, TULP4, RCC1, ATP6V0A2, FAT1, CYFIP1, ERBB2, CAMSAP1, AFF1, RANBP17, DUSP16, PRMT2

Column: supp_gkv1013_nar-01408-met-n-2015-File002.docx-0-Acceptor_site_2
Caption: SUPPLEMENTARY DATA
Genes (19): DUSP16, ERBB2, AFF1, RERE, CAMSAP1, DNA2, SDK1, UGP2, INTS8, SPPL2B, FAT1, ITPR3, SP3, VRK2, AMD1, RNPC3, PRIM2, ZNF613, RANBP17
